Gene lists read by software from the paper's tables and supplementary files (Rummagene). Names were converted to human gene symbols, whatever the organism studied; row order is not kept.

Genes (44): ABO AGXT ARSB ASL BTK CBS CD40LG CFTR CHEK2 CYB5R3 DCX EDA F13A1 F8 G6PD GCH1 GLA GUSB HBB HGD HNF1A HPRT1 INSR LMNA NF2 OAT OTC PAH PAX6 PDHA1 PKLR PRNP RB1 SLC4A1 SOD1 SRY THRB TNNI3 TNNT2 TP53 UROD UROS VDR VHL
Column: 1472-6807-7-56.nxml--Symbol
Caption: We collected information for 44 proteins involved in a large number of diseases (Table **1**)  Summary of analysed proteins and diseasesABOAGXTARSBASLBTKCBSCD40LGCFTRCHEK2DCXCYB5R3EDAF13A1F8G6PDGCH1GLAGUSBHBBHGDHPRT1INSRLMNANF2OATOTCPAHPAX6PDHA1PKLRPRNPRB1SLC4A1SOD1SRYTCF1THRBTNNT2TNNI3TP53URODUROSVDRVHL

Paper: PMC1995201
